Gene lists read by software from the paper's tables and supplementary files (Rummagene). Names were converted to human gene symbols, whatever the organism studied; row order is not kept.

Genes (1635): AAK1 ABHD14B ABHD17A ABI3 ABLIM1 ABRACL ACADVL ACAP1 ACAP2 ACP1 ACTB ACTG1 ACTN4 ACTR2 ACTR3 ADAM8 ADD3 ADGRE5 ADGRG1 ADIPOR1 ADRB2 ADRM1 ADSS2 AFF4 AHNAK AHSA1 AIP AKAP13 AKAP9 AKIRIN1 AKIRIN2 AKNA ALDOA ALG13 ALOX5AP AMD1 ANAPC11 ANAPC16 ANAPC5 ANKHD1 ANKRD12 ANKRD37 ANKRD44 ANP32A ANP32B ANP32E ANXA1 ANXA11 ANXA2 ANXA5 ANXA6 AOAH AP2M1 AP2S1 APBB1IP APEX1 APH1A APMAP APOBEC3G APRT ARAP2 AREG ARF1 ARF4 ARF5 ARF6 ARGLU1 ARHGAP15 ARHGAP4 ARHGAP9 ARHGDIA ARHGDIB ARHGEF1 ARID4B ARID5A ARID5B ARIH2 ARL4A ARL4C ARL5A ARL6IP1 ARL6IP4 ARL6IP5 ARMCX3 ARPC1B ARPC2 ARPC3 ARPC4 ARPC5 ARPC5L ARRB2 ATF3 ATF4 ATF7IP ATG12 ATM ATP1A1 ATP1B3 ATP5F1A ATP5F1B ATP5F1C ATP5F1D ATP5F1E ATP5IF1 ATP5MC2 ATP5MC3 ATP5ME ATP5MF ATP5MG ATP5MJ ATP5MK ATP5PB ATP5PD ATP5PF ATP5PO ATP6AP2 ATP6V0B ATP6V0C ATP6V0D1 ATP6V0E1 ATP6V1F ATP6V1G1 ATRAID ATRX AUP1 AURKAIP1 AZIN1 B2M B3GNT2 B4GALT1 BAG1 BAG3 BANF1 BATF BAX BAZ1A BCAP31 BCAS2 BCLAF1 BHLHE40 BIN1 BIN2 BIRC3 BLOC1S1 BNIP2 BPTF BRD2 BRK1 BSG BST2 BTF3 BTG1 BTG2 BTG3 BTN3A2 BUB3 BUD31 BZW1 C1QBP CACYBP CALCOCO2 CALM1 CALM2 CALM3 CALR CAMLG CANX CAP1 CAPN2 CAPZA1 CAPZA2 CAPZB CARD16 CASP1 CASP4 CASP8 CAST CBLB CBX3 CCDC107 CCDC59 CCDC85B CCL3 CCL4 CCL4L2 CCL5 CCND2 CCND3 CCNDBP1 CCNH CCNI CCNL1 CCSER2 CCT2 CCT3 CCT4 CCT5 CCT6A CCT7 CCT8 CD164 CD2 CD247 CD37 CD38 CD3D CD3E CD3G CD44 CD46 CD47 CD48 CD52 CD53 CD55 CD63 CD69 CD7 CD74 CD83 CD8A CD8B CD96 CD99 CDC37 CDC42 CDC42EP3 CDC42SE1 CDC42SE2 CDK17 CDK2AP2 CDKN1A CDKN1B CEBPB CEBPD CEBPZ CELF2 CEMIP2 CENPC CFL1 CFLAR CGGBP1 CHCHD10 CHCHD2 CHCHD7 CHD1 CHD2 CHIC2 CHMP1B CHORDC1 CHST12 CHURC1 CIAO2B CIB1 CIRBP CITED2 CKLF CKS2 CLDND1 CLEC2B CLIC1 CLIC3 CLK1 CLTA CLTB CMC1 CMC2 CMPK1 CMTM3 CMTM6 CNBP CNN2 CNOT2 CNOT6L CNPY3 COMMD6 COPB1 COPE COPS9 COQ10B CORO1A COTL1 COX14 COX17 COX20 COX4I1 COX5A COX5B COX6A1 COX6B1 COX6C COX7A2 COX7A2L COX7B COX7C COX8A COXFA4 CPNE1 CREM CRIP1 CSDE1 CSK CSNK1A1 CSNK1D CSNK2B CSRNP1 CST7 CSTB CTR9 CTSC CTSD CTSW CUTA CXCR4 CYBA CYC1 CYCS CYFIP2 CYRIB CYTH1 CYTIP DAD1 DAZAP2 DBI DCTN3 DCXR DDIT3 DDIT4 DDOST DDT DDX17 DDX18 DDX21 DDX24 DDX39A DDX39B DDX3X DDX3Y DDX46 DDX5 DDX6 DEDD2 DEF6 DEK DENND2D DERL1 DGUOK DHRS7 DHX36 DIAPH1 DNAJA1 DNAJA2 DNAJA4 DNAJB1 DNAJB11 DNAJB14 DNAJB4 DNAJB6 DNAJB9 DNAJC1 DNAJC8 DNTTIP2 DOCK8 DOK2 DPP7 DRAP1 DSTN DUSP1 DUSP2 DUSP4 DUSP5 DUT DYNC1H1 DYNLL1 DYNLRB1 EBP ECH1 EDF1 EEF1A1 EEF1B2 EEF1D EEF1G EEF2 EFHD2 EID1 EIF1 EIF1AX EIF1B EIF2A EIF2S2 EIF2S3 EIF3A EIF3D EIF3E EIF3F EIF3G EIF3H EIF3I EIF3K EIF3L EIF3M EIF4A1 EIF4A2 EIF4A3 EIF4B EIF4G2 EIF4H EIF5 EIF5A EIF5B ELF1 ELL2 ELOB ELOC ELOVL5 EMB EMC4 EMC7 EMD EML4 EMP3 ENO1 ENSA ENY2 EPC1 ERGIC3 ERH ERN1 ERP29 ERP44 ERVK3-1 ETFA ETNK1 ETS1 EVI2A EVI2B EVL EWSR1 EZR FAM107B FAM177A1 FAU FBL FBXO7 FCER1G FCGR3A FCMR FCRL6 FDFT1 FDX1 FERMT3 FGFBP2 FGFR1OP2 FGR FIS1 FKBP11 FKBP1A FKBP4 FKBP5 FKBP8 FLI1 FLNA FLOT1 FMNL1 FNBP1 FNBP4 FOS FOSB FOSL2 FOXN3 FOXP1 FTH1 FTL FUNDC2 FUS FXR1 FXYD5 FYB1 FYN FYRD1 G3BP1 G3BP2 GABARAP GABARAPL1 GABARAPL2 GADD45B GADD45GIP1 GAPDH GATA3 GBP2 GBP5 GCC2 GDI2 GGNBP2 GHITM GIMAP1 GIMAP4 GIMAP5 GIMAP7 GLIPR1 GLIPR2 GLRX GLUD1 GLUL GMFG GNAI2 GNAI3 GNAS GNB2 GNG2 GNG5 GNLY GNPTAB GOLPH3 GPBP1 GPI GPR65 GPS2 GPSM3 GPX4 GRB2 GRPEL1 GSTK1 GSTP1 GTF2A2 GTF2B GTF3A GTF3C6 GUK1 GYPC GZMA GZMB GZMH GZMM H1-10 H2AC25 H2AJ H2AX H2AZ1 H2AZ2 H3-3A H3-3B H4C3 HADHA HAX1 HBP1 HCLS1 HCST HDAC1 HERPUD1 HERPUD2 HIF1A HIGD2A HIKESHI HINT1 HLA-A HLA-B HLA-C HLA-DPA1 HLA-DPB1 HLA-DRB1 HLA-E HLA-F HM13 HMGB1 HMGB2 HMGN1 HMGN2 HMGN3 HMGN4 HMOX2 HNRNPA0 HNRNPA1 HNRNPA2B1 HNRNPA3 HNRNPAB HNRNPC HNRNPDL HNRNPF HNRNPH3 HNRNPK HNRNPL HNRNPM HNRNPR HNRNPU HNRNPUL1 HOPX HP1BP3 HSD17B11 HSP90AA1 HSP90AB1 HSP90B1 HSPA1A HSPA1B HSPA4 HSPA5 HSPA6 HSPA8 HSPA9 HSPB1 HSPD1 HSPE1 HSPH1 ICAM2 ICAM3 ID2 IDH2 IDI1 IDS IER2 IER3 IER5 IFI16 IFI27L2 IFITM1 IFITM2 IFITM3 IFNG IFNGR1 IFRD1 IK IKZF1 IL10RA IL16 IL2RB IL2RG IL32 IL7R ILF2 ILF3 IMP3 INSIG1 IQGAP1 IQGAP2 IRF1 ISCA1 ISCU ISG15 ISG20 ITGA4 ITGAE ITGAL ITGB1 ITGB2 ITGB7 ITM2A ITM2B ITM2C ITSN2 IVNS1ABP JAK1 JMJD1C JMJD6 JPT1 JTB JUN JUNB JUND KDELR1 KHDRBS1 KIF2A KIF5B KLF2 KLF3 KLF6 KLRB1 KLRC1 KLRC3 KLRC4 KLRD1 KLRF1 KLRG1 KLRK1 KMT2E KPNA2 KPNB1 KRAS KRT10 KRTCAP2 KTN1 LAMP1 LAMTOR1 LAMTOR4 LAMTOR5 LAPTM4A LAPTM5 LAT LAT2 LBH LBR LCK LCP1 LCP2 LDHA LDHB LDLRAD4 LEPROTL1 LGALS1 LGALS3 LIMD2 LIME1 LITAF LMAN2 LMBRD1 LMNA LNPEP LPXN LRIF1 LRPAP1 LRRFIP1 LSM14A LSM2 LSM7 LSM8 LSP1 LUC7L2 LY6E LYAR M6PR MACF1 MACROH2A1 MAF1 MAFF MAGOH MANF MAP1LC3B MAP2K3 MAP3K8 MAPK1 MAPK1IP1L MAPRE1 MAPRE2 MARCKSL1 MAT2A MAT2B MATK MAX MAZ MBNL1 MBNL2 MBP MCL1 MDH1 MDH2 MEAF6 MED10 MED30 METTL26 METTL9 MGAT1 MGAT4A MGST3 MICOS10 MIEN1 MIER1 MIF MKNK2 MLF2 MMADHC MMP24OS MOB1A MOB4 MORF4L1 MORF4L2 MPC2 MPHOSPH8 MRFAP1 MRPL18 MRPL20 MRPL33 MRPL41 MRPL51 MRPL52 MRPL54 MRPL57 MRPS21 MRPS6 MSN MT-ATP6 MT-ATP8 MT-CO1 MT-CO2 MT-CO3 MT-CYB MT-ND1 MT-ND2 MT-ND3 MT-ND4 MT-ND4L MT-ND5 MT-ND6 MT1X MT2A MTCH1 MTDH MTHFD2 MTPN MXD1 MYADM MYDGF MYH9 MYL12A MYL12B MYL6 MYLIP MYO1G MZT2A MZT2B N4BP2L2 NAA10 NAA38 NAA50 NACA NAP1L1 NAP1L4 NAPA NARF NASP NCOR1 NCR3 NDFIP1 NDUFA1 NDUFA11 NDUFA12 NDUFA13 NDUFA2 NDUFA3 NDUFA5 NDUFA6 NDUFAB1 NDUFAF3 NDUFB1 NDUFB10 NDUFB11 NDUFB2 NDUFB4 NDUFB6 NDUFB7 NDUFB8 NDUFB9 NDUFC2 NDUFS5 NDUFS6 NDUFS7 NDUFS8 NDUFV1 NDUFV2 NEDD8 NEDD9 NEU1 NFATC2 NFE2L2 NFKB1 NFKBIA NFKBIZ NGRN NHERF1 NINJ1 NIPBL NKG7 NKTR NME2 NME3 NOL7 NONO NOP10 NOP53 NOP58 NOSIP NPM1 NR1H2 NR3C1 NR4A1 NR4A2 NRBP1 NSA2 NSD3 NSMCE3 NT5C3A NUCB1 NUCB2 NUCKS1 NUCLEOLIN NUDC NXT1 OASL OAT OAZ1 OCIAD1 OCIAD2 ODC1 OFD1 OPTN ORAI1 OS9 OSBPL8 OST4 OSTC OSTF1 OTUB1 OXNAD1 P4HB PA2G4 PABPC1 PAFAH1B1 PAIP2 PAK2 PAPOLA PARK7 PARP8 PAXX PBXIP1 PCBP1 PCBP2 PCM1 PCMT1 PCNP PDCD4 PDCD6 PDCL3 PDE4B PDE4D PDIA3 PDIA6 PEBP1 PET100 PFDN2 PFDN5 PFN1 PGAM1 PGK1 PHB1 PHB2 PHF1 PHF20 PHF20L1 PHLDA1 PIK3IP1 PIK3R1 PIM1 PIM3 PIN1 PITHD1 PITPNC1 PKM PLAAT4 PLAC8 PLEK PLIN2 PLK3 PLP2 PMAIP1 PNISR PNN PNP PNPLA2 PNRC1 PNRC2 POLD4 POLR1D POLR1H POLR2E POLR2G POLR2J POLR2K POLR2L POLR3GL POMP PPA1 PPDPF PPIA PPIB PPID PPIG PPM1G PPM1K PPP1CA PPP1CC PPP1R11 PPP1R12A PPP1R15A PPP1R18 PPP1R2 PPP2CA PPP2R1A PPP2R5C PPP3CC PPP4C PPP4R2 PPP6C PQBP1 PRDM1 PRDX1 PRDX2 PRDX5 PRDX6 PRELID1 PRF1 PRKACB PRKAR1A PRKCH PRMT1 PRMT2 PRNP PRP4K PRPF38B PRPF40A PRR13 PRRC2C PRSS23 PSAP PSIP1 PSMA1 PSMA2 PSMA3 PSMA4 PSMA5 PSMA6 PSMA7 PSMB1 PSMB10 PSMB2 PSMB3 PSMB6 PSMB8 PSMB9 PSMC4 PSMC5 PSMD13 PSMD4 PSMD6 PSMD7 PSMD8 PSME1 PSME2 PSMF1 PSTPIP1 PTBP1 PTBP3 PTGDR PTGER2 PTGER4 PTGES3 PTMA PTP4A2 PTPN2 PTPN22 PTPN4 PTPN6 PTPN7 PTPRC PTPRCAP PTPRE PUF60 PYHIN1 PYURF RAB11A RAB11B RAB11FIP1 RAB14 RAB1B RAB29 RAB2A RAB5C RAB5IF RAB7A RAB8A RAB8B RAB9A RABAC1 RABGAP1L RAC1 RAC2 RACK1 RAD21 RAD23A RALGAPA1 RALY RAN RANBP2 RAP1A RAP1B RARA RASA2 RASAL3 RASSF1 RASSF5 RBBP4 RBBP6 RBBP7 RBCK1 RBIS RBL2 RBM17 RBM22 RBM25 RBM3 RBM38 RBM39 RBM4 RBM42 RBM8A RBMS1 RBMX RBX1 RCN2 RCSD1 REEP5 REL RELB RESF1 REX1BD RGCC RGS1 RGS10 RGS19 RGS2 RHEB RHOA RHOB RHOC RHOF RHOG RHOH RILPL2 RIOK3 RIPOR2 RNASEK RNASET2 RNF114 RNF115 RNF125 RNF149 RNF166 RNF167 RNF181 RNF187 RNF19A RNF213 RNF7 RNH1 RNPS1 ROCK1 ROMO1 RORA RPA2 RPL10 RPL10A RPL11 RPL12 RPL13 RPL13A RPL14 RPL15 RPL17 RPL18 RPL18A RPL19 RPL21 RPL22 RPL22L1 RPL23 RPL23A RPL24 RPL26 RPL27 RPL27A RPL28 RPL29 RPL3 RPL30 RPL31 RPL32 RPL34 RPL35 RPL35A RPL36 RPL36A RPL36AL RPL37 RPL37A RPL38 RPL39 RPL4 RPL41 RPL5 RPL6 RPL7 RPL7A RPL8 RPL9 RPLP0 RPLP1 RPLP2 RPN1 RPN2 RPP21 RPS10 RPS11 RPS12 RPS13 RPS14 RPS15 RPS15A RPS16 RPS17 RPS18 RPS19 RPS19BP1 RPS2 RPS20 RPS21 RPS23 RPS24 RPS25 RPS26 RPS27 RPS27A RPS27L RPS28 RPS29 RPS3 RPS3A RPS4X RPS4Y1 RPS5 RPS6 RPS7 RPS8 RPS9 RPSA RSF1 RSL1D1 RSL24D1 RSRC2 RSRP1 RTN4 RTRAF RUNX3 RWDD1 S100A10 S100A11 S100A4 S100A6 S1PR5 SAMD3 SAMHD1 SAMSN1 SAP18 SARAF SASH3 SAT1 SBDS SCAF11 SCAMP2 SCAND1 SCML4 SCP2 SDCBP SDF2L1 SDF4 SDHC SDHD SEC11A SEC11C SEC13 SEC61B SEC61G SEC62 SELENOF SELENOH SELENOK SELENOS SELENOT SELENOW SELPLG SEM1 SEMA4D SEPHS2 SEPTIN1 SEPTIN2 SEPTIN6 SEPTIN7 SEPTIN9 SERBP1 SERF2 SERINC1 SERINC3 SERP1 SERPINB1 SERPINB9 SERPINH1 SERTAD1 SET SF1 SF3A1 SF3A2 SF3B1 SF3B2 SF3B4 SF3B5 SF3B6 SFPQ SFT2D1 SH2D1A SH2D1B SH2D2A SH3BGRL SH3BGRL3 SH3GLB1 SH3KBP1 SHISA5 SIAH2 SIGIRR SIVA1 SKAP1 SKIL SKP1 SLA SLA2 SLBP SLC1A5 SLC20A1 SLC25A3 SLC25A5 SLC25A6 SLC2A3 SLC38A1 SLC38A2 SLC3A2 SLC44A2 SLC75A1 SLC7A5 SLIRP SLTM SMAD7 SMAP1 SMAP2 SMARCA5 SMCHD1 SMDT1 SMIM26 SNAP23 SNRNP70 SNRPA SNRPB SNRPB2 SNRPD1 SNRPD2 SNRPD3 SNRPF SNRPG SNRPN SNU13 SNX17 SNX3 SNX6 SOCS1 SOD1 SOD2 SON SP100 SP140 SPCS1 SPCS2 SPCS3 SPN SPOCK2 SPON2 SPSB3 SPTAN1 SQSTM1 SRA1 SRGN SRI SRP14 SRP19 SRP54 SRP9 SRPK2 SRPRA SRRM1 SRRM2 SRRT SRSF10 SRSF11 SRSF2 SRSF3 SRSF4 SRSF5 SRSF7 SRSF9 SS18L2 SSB SSBP1 SSH2 SSNA1 SSR1 SSR2 SSR3 SSR4 SSU72 ST13 ST3GAL1 STARD3NL STARD7 STAT3 STAT4 STIP1 STK17A STK17B STK4 STMN1 STMP1 STOM STRAP STUB1 STX11 SUB1 SUGT1 SUMO1 SUMO2 SUN2 SUPT4H1 SURF4 SYAP1 SYF2 SYNE1 SYNE2 SYNGR2 SYTL1 SYTL3 TACC1 TAF10 TAF15 TAF1D TAF7 TAGAP TAGLN2 TALDO1 TAOK3 TAP1 TAPBP TAX1BP1 TBC1D10C TBCA TBCB TBX21 TCEA1 TCF25 TCIRG1 TCP1 TECR TENT5A TENT5C TERF2IP TES TGFB1 THRAP3 TIAL1 TINF2 TIPARP TKT TLE5 TLN1 TMA7 TMBIM1 TMBIM4 TMBIM6 TMC6 TMCO1 TMED10 TMED2 TMED5 TMED9 TMEM109 TMEM14B TMEM219 TMEM230 TMEM256 TMEM258 TMEM50A TMEM59 TMEM9B TMF1 TMIGD2 TMOD3 TMSB10 TMSB4X TMX4 TNF TNFAIP3 TNFAIP8 TNFRSF14 TNFRSF1B TNFSF14 TOB1 TOMM20 TOMM22 TOMM5 TOMM6 TOMM7 TOP1 TPI1 TPM3 TPM4 TPR TPST2 TPT1 TRA2A TRA2B TRABD TRAF3IP3 TRAM1 TRAPPC1 TRIM22 TRIR TRMT112 TSC22D1 TSC22D3 TSC22D4 TSEN54 TSPAN14 TSPO TSPYL2 TSTD1 TTC38 TUBA1A TUBA1B TUBA1C TUBA4A TUBB TUBB4B TUFM TWF2 TXK TXN TXNIP TXNL1 TYROBP U2SURP UAP1 UBA52 UBAC2 UBB UBC UBE2A UBE2B UBE2D2 UBE2D3 UBE2F UBE2I UBE2J1 UBE2L3 UBE2L6 UBE2N UBE2S UBE2V1 UBL5 UBXN1 UBXN4 UCP2 UFC1 UFM1 UGP2 UHMK1 UPP1 UQCR10 UQCR11 UQCRB UQCRC2 UQCRFS1 UQCRH UQCRQ USP15 UTRN UXT VAMP2 VAMP8 VAPA VASP VCP VDAC1 VDAC2 VDAC3 VIM VPS13C VPS26A VPS28 VPS29 VPS37B VSIR WAS WASF2 WBP2 WDR1 WDR33 WDR83OS WIPF1 WSB1 WTAP XBP1 XCL1 XCL2 XRCC5 XRCC6 YBX1 YME1L1 YPEL3 YPEL5 YTHDC1 YWHAB YWHAE YWHAH YWHAQ YWHAZ YY1 ZAP70 ZC3H12A ZC3H15 ZC3HAV1 ZEB2 ZFAND2A ZFAND5 ZFP36 ZFP36L1 ZFP36L2 ZNF207 ZNF331 ZNF428 ZNF683 ZNF706 ZNF800 ZNHIT1 ZYX
Column: 41467_2022_33780_MOESM3_ESM.xlsx-Table_S42-Table_S42

Genes (1967): AAK1 ABCB1 ABCF1 ABHD14B ABHD17A ABI3 ABLIM1 ABRACL ABT1 ACADVL ACAP1 ACAP2 ACIN1 ACP1 ACTB ACTG1 ACTN4 ACTR2 ACTR3 ADAR ADD1 ADGRE5 ADIPOR1 ADK ADRM1 ADSS2 AFF4 AGO2 AHNAK AHSA1 AKAP13 AKAP17A AKAP9 AKIRIN1 AKIRIN2 AKNA ALDOA ALG13 ALKBH5 ALOX5AP ALYREF AMD1 AMZ2 ANAPC11 ANAPC16 ANAPC5 ANKHD1 ANKRD11 ANKRD12 ANKRD13D ANKRD28 ANKRD44 ANP32A ANP32B ANP32E ANXA1 ANXA11 ANXA2 ANXA5 ANXA6 ANXA7 AOAH AP2M1 APBB1IP APH1A APMAP APOBEC3G APRT AQP3 ARAP2 AREG ARF1 ARF4 ARF5 ARF6 ARFGAP3 ARGLU1 ARHGAP15 ARHGAP30 ARHGAP4 ARHGAP45 ARHGAP9 ARHGDIA ARHGDIB ARHGEF1 ARHGEF7 ARID4A ARID4B ARID5A ARIH1 ARIH2 ARL4A ARL4C ARL6IP1 ARL6IP4 ARL6IP5 ARMCX3 ARPC1B ARPC2 ARPC3 ARPC4 ARPC5 ARPC5L ARPP19 ARRB2 ARRDC2 ASXL1 ATF3 ATF4 ATF7IP ATG12 ATP1A1 ATP1B3 ATP2B1 ATP2B4 ATP5F1A ATP5F1B ATP5F1C ATP5F1D ATP5F1E ATP5IF1 ATP5MC2 ATP5MC3 ATP5ME ATP5MF ATP5MG ATP5MJ ATP5MK ATP5PB ATP5PD ATP5PF ATP5PO ATP6AP2 ATP6V0B ATP6V0C ATP6V0D1 ATP6V0E1 ATP6V1F ATP6V1G1 ATP8A1 ATRAID ATRX ATXN2L ATXN7 AUP1 AURKAIP1 AUTS2 AZIN1 B2M B4GALT1 BAX BAZ1A BBX BCAP31 BCAS2 BCCIP BCL11B BCL2 BCL3 BCL7B BCLAF1 BDP1 BHLHE40 BIN1 BIN2 BIRC2 BIRC3 BIRC6 BLOC1S1 BLOC1S2 BNIP2 BOD1L1 BORCS5 BPTF BRD2 BRD4 BRD7 BRD9 BRK1 BSG BST2 BTF3 BTG1 BTG2 BTG3 BUB3 BUD23 BUD31 BZW1 C1QBP CACYBP CALCOCO2 CALM1 CALM2 CALM3 CALR CAMK4 CAMLG CANX CAP1 CAPG CAPN2 CAPNS1 CAPZA1 CAPZA2 CAPZB CARD16 CASP4 CASP8 CAST CBLB CBX3 CCDC107 CCDC12 CCDC186 CCDC47 CCDC59 CCDC85B CCL4 CCL5 CCND2 CCND3 CCNDBP1 CCNH CCNI CCNK CCNL1 CCNT1 CCSER2 CCT2 CCT3 CCT4 CCT5 CCT6A CCT7 CCT8 CD164 CD2 CD226 CD247 CD37 CD3D CD3E CD3G CD44 CD46 CD47 CD48 CD5 CD52 CD53 CD55 CD58 CD6 CD63 CD69 CD7 CD74 CD81 CD8A CD8B CD9 CD96 CD99 CDC26 CDC37 CDC42 CDC42EP3 CDC42SE1 CDC42SE2 CDC73 CDK13 CDK17 CDK2AP2 CDK5RAP3 CDKN1A CDKN1B CDKN2AIP CDV3 CEBPB CEBPZ CELF2 CEMIP2 CENPC CEP350 CEP57 CFL1 CFLAR CGGBP1 CHCHD10 CHCHD2 CHCHD7 CHD1 CHD2 CHIC2 CHMP1B CHMP2B CHORDC1 CHST12 CHURC1 CIAO2B CIB1 CIRBP CIRSR CITED2 CKAP2 CKLF CLDND1 CLEC2B CLEC2D CLIC1 CLIC3 CLK1 CLTA CLTB CMC2 CMPK1 CMTM3 CMTM6 CMTM7 CNBP CNN2 CNOT2 CNOT6L CNPY3 COMMD6 COMMD7 COPA COPB1 COPE COPS2 COPS6 COPS8 COPS9 COQ10B CORO1A CORO7 COTL1 COX14 COX17 COX20 COX4I1 COX5A COX5B COX6A1 COX6B1 COX6C COX7A2 COX7A2L COX7B COX7C COX8A COXFA4 CPNE1 CPNE3 CPSF6 CREBZF CREM CRIP1 CRY1 CRYBG1 CSDE1 CSNK1A1 CSNK1D CSNK1G2 CSNK2B CSRNP1 CST7 CSTB CTNNB1 CTR9 CTSA CTSC CTSD CTSW CUL3 CUTA CWC15 CWC25 CXCL16 CXCR3 CXCR4 CXCR6 CYB5R3 CYBA CYCS CYFIP2 CYLD CYRIB CYSTM1 CYTH1 CYTIP DAD1 DARS1 DAZAP1 DAZAP2 DBF4 DBI DCTN3 DCXR DDIT3 DDIT4 DDOST DDT DDX17 DDX18 DDX21 DDX24 DDX27 DDX39A DDX39B DDX3X DDX3Y DDX46 DDX5 DDX6 DEF6 DEGS1 DEK DERL1 DERL2 DGUOK DHRS7 DHX36 DHX9 DIAPH1 DNAJA1 DNAJA2 DNAJB1 DNAJB11 DNAJB14 DNAJB6 DNAJB9 DNAJC1 DNAJC21 DNAJC3 DNAJC8 DNM2 DNMT1 DNTTIP2 DOCK10 DOCK8 DOK2 DPP7 DRAP1 DSE DSTN DUSP1 DUSP10 DUSP2 DUSP4 DUSP5 DUT DYNC1H1 DYNLL1 DYNLL2 DYNLRB1 DYNLT3 ECH1 EDF1 EEF1A1 EEF1B2 EEF1D EEF1G EEF2 EFHD2 EGR1 EHD1 EID1 EIF1 EIF1AX EIF1B EIF2A EIF2S2 EIF2S3 EIF3A EIF3D EIF3E EIF3F EIF3G EIF3H EIF3I EIF3J EIF3K EIF3L EIF3M EIF4A1 EIF4A2 EIF4A3 EIF4B EIF4E EIF4G1 EIF4G2 EIF4H EIF5 EIF5A EIF5B ELF1 ELL2 ELOB ELOC ELOVL1 ELOVL5 EMB EMC10 EMC3 EMC4 EMC6 EMC7 EMD EML4 EMP3 ENO1 ENSA ENY2 EPAS1 EPB41 EPC1 EPS15 ERCC5 ERGIC3 ERH ERN1 ERO1B ERP29 ERP44 ERVK3-1 ESYT2 ETF1 ETS1 ETV3 EVI2A EVI2B EVL EWSR1 EZR FABP5 FAM107B FAM133B FAM162A FAM177A1 FAM50A FAU FBL FBXO34 FBXO7 FCMR FDX1 FERMT3 FGFR1OP2 FIP1L1 FIS1 FKBP11 FKBP1A FKBP4 FKBP5 FKBP8 FLNA FLT3LG FMNL1 FNBP1 FNBP4 FOS FOSB FOSL2 FOXO1 FOXP1 FTH1 FTL FUBP1 FUNDC2 FUS FXR1 FXYD5 FYB1 FYN FYRD1 FYTTD1 G3BP1 G3BP2 GABARAP GABARAPL1 GABARAPL2 GADD45B GADD45GIP1 GALNT2 GAPDH GATA3 GCC2 GDI1 GDI2 GFPT1 GGA2 GGNBP2 GHITM GIMAP4 GIMAP5 GIMAP7 GLG1 GLIPR1 GLIPR2 GLS GLUD1 GLUL GMFG GNA13 GNAI2 GNAI3 GNAS GNB1 GNB2 GNG2 GNG5 GNL1 GNL3 GNLY GOLGA4 GOLGB1 GOLPH3 GPBP1 GPCPD1 GPI GPR132 GPR171 GPR174 GPR183 GPR65 GPS2 GPSM3 GPX4 GRAP2 GRB2 GRK2 GRPEL1 GSPT1 GSTK1 GSTP1 GTF2A2 GTF2B GTF2F1 GTF3A GTF3C6 GUK1 GYG1 GYPC GZMA GZMB GZMH GZMM H1-10 H1-2 H1-4 H2AJ H2AX H2AZ1 H2AZ2 H3-3A H3-3B H4C3 HADHA HAUS3 HAX1 HBP1 HCLS1 HCST HDAC1 HEBP2 HECA HECTD1 HERC1 HERPUD1 HERPUD2 HEXIM1 HIF1A HIGD2A HINT1 HLA-A HLA-B HLA-C HLA-DPA1 HLA-DPB1 HLA-E HLA-F HM13 HMCES HMGA1 HMGB1 HMGB2 HMGN1 HMGN2 HMGN4 HMOX2 HNRNPA0 HNRNPA1 HNRNPA2B1 HNRNPA3 HNRNPAB HNRNPC HNRNPD HNRNPDL HNRNPF HNRNPH1 HNRNPH3 HNRNPK HNRNPL HNRNPLL HNRNPM HNRNPR HNRNPU HNRNPUL1 HNRNPUL2 HOPX HP1BP3 HSD17B11 HSP90AA1 HSP90AB1 HSP90B1 HSPA1A HSPA1B HSPA4 HSPA5 HSPA8 HSPA9 HSPB1 HSPD1 HSPE1 HSPH1 ICAM3 ICOS ID2 IDH2 IDI1 IDS IER2 IER5 IER5L IFI16 IFI27L2 IFITM1 IFITM2 IFNG IFNGR1 IFRD1 IGBP1 IK IKZF1 IKZF3 IL10RA IL21R IL2RB IL2RG IL32 IL7R ILF2 ILF3 IMP3 IMPDH2 INPP5D INSIG1 INTS6 IQGAP1 IQGAP2 IRF1 IRF2BP2 IRF4 IRF7 ISCA1 ISCU ISG15 ISG20 ISG20L2 ITGA1 ITGA4 ITGAE ITGAL ITGB1 ITGB2 ITGB7 ITK ITM2A ITM2B ITM2C ITSN2 IVNS1ABP JAK1 JAML JMJD1C JMJD6 JMY JOSD1 JPT1 JTB JUN JUNB JUND KANSL2 KAT6B KCNAB2 KDELR1 KDELR2 KDM2A KDM6B KHDRBS1 KIF21A KIF2A KIF5B KLF10 KLF13 KLF6 KLK3 KLRB1 KLRC1 KLRC2 KLRD1 KLRK1 KMT2A KMT2C KMT2E KPNA2 KPNA4 KPNB1 KRAS KRT10 KRTCAP2 KTN1 LAG3 LAMP1 LAMTOR4 LAMTOR5 LAP3 LAPTM4A LAPTM5 LAT LBH LBR LCK LCP1 LCP2 LDHA LDHB LDLRAD4 LEPROTL1 LGALS1 LGALS3 LIMD2 LIME1 LITAF LMAN1 LMAN2 LMBRD1 LMF2 LMNA LNPEP LPIN2 LPXN LRPAP1 LRRFIP1 LSM14A LSM7 LSM8 LSP1 LSR LTB LUC7L LUC7L2 LUC7L3 LUZP1 LY6E LYAR M6PR MACF1 MACROH2A1 MAF1 MAFF MAGED2 MAGOH MANF MAP1LC3B MAP2K2 MAP3K2 MAP3K8 MAP4 MAP7D1 MAPK1 MAPK1IP1L MAPKAPK2 MAPRE1 MAPRE2 MARCKSL1 MAT2A MAT2B MATK MAX MAZ MBD2 MBNL1 MBP MCL1 MDH1 MDH2 MEAF6 MECP2 MED10 MED15 MED29 MED30 MED4 MESD METAP2 METRNL METTL26 METTL9 MGAT4A MGST3 MIA3 MICOS10 MICOS13 MIDN MIER1 MIF MKNK2 MLF2 MMADHC MMP24OS MOB1A MOB4 MORF4L1 MORF4L2 MPC1 MPC2 MPHOSPH8 MPZL3 MRFAP1 MRFAP1L1 MRPL20 MRPL33 MRPL41 MRPL52 MRPL54 MRPL57 MRPS21 MRPS6 MSMB MSN MT-ATP6 MT-ATP8 MT-CO1 MT-CO2 MT-CO3 MT-CYB MT-ND1 MT-ND2 MT-ND3 MT-ND4 MT-ND4L MT-ND5 MT-ND6 MT1E MT1F MT1X MT2A MTCH1 MTDH MTHFD2 MTPN MX1 MXD4 MXRA7 MYADM MYBL1 MYCBP2 MYDGF MYH9 MYL12A MYL12B MYL6 MYO1G MYO9B MZT2A MZT2B N4BP1 N4BP2L2 NAA50 NACA NAMPT NANS NAP1L1 NAP1L4 NAPA NARF NASP NBDY NBL1 NCF1 NCOR1 NCOR2 NDEL1 NDFIP1 NDUFA1 NDUFA11 NDUFA12 NDUFA13 NDUFA2 NDUFA3 NDUFA5 NDUFA6 NDUFAB1 NDUFAF3 NDUFB1 NDUFB10 NDUFB11 NDUFB2 NDUFB4 NDUFB6 NDUFB8 NDUFB9 NDUFC1 NDUFC2 NDUFS5 NDUFS6 NDUFV1 NDUFV2 NEDD8 NEDD9 NELL2 NENF NEU1 NFATC2 NFE2L2 NFKB1 NFKB2 NFKBIA NFKBIZ NGDN NGRN NHERF1 NIBAN1 NINJ1 NIPBL NKG7 NKTR NME2 NME3 NOL7 NOLC1 NONO NOP10 NOP53 NOP56 NOP58 NOSIP NPM1 NR1D2 NR1H2 NR3C1 NR4A1 NR4A2 NR4A3 NRBP1 NSA2 NSD3 NSMCE3 NUCB1 NUCB2 NUCKS1 NUCLEOLIN NUDC NUDT16L1 NUDT21 NUDT4 NUFIP2 NUP58 NUP98 NXF1 NXT1 OASL OAT OAZ1 OCIAD1 OCIAD2 ODC1 ODF2L OFD1 OGA OGFR OPTN ORAI1 OS9 OSBPL8 OST4 OSTC OSTF1 OTUB1 OXCT1 OXNAD1 P2RY10 P4HB PA2G4 PABPC1 PABPC4 PABPN1 PAF1 PAFAH1B1 PAG1 PAIP2 PAK2 PAPOLA PARD6G PARK7 PARP8 PARVG PAXX PBX4 PBXIP1 PCBP1 PCBP2 PCF11 PCGF5 PCM1 PCMT1 PCNP PDCD1 PDCD10 PDCD4 PDCD6 PDCD6IP PDCL3 PDE3B PDE4B PDE4D PDE7A PDIA3 PDIA6 PEBP1 PELO PER1 PERP PET100 PFDN2 PFDN5 PFKFB3 PFN1 PGAM1 PGK1 PHB2 PHF1 PHF11 PHF20 PHF20L1 PHF3 PHIP PHLDA1 PIAS1 PIK3IP1 PIK3R1 PIM1 PIM3 PIP4K2A PITHD1 PITPNC1 PKM PLAAT3 PLAAT4 PLEKHA2 PLEKHB2 PLIN2 PLK3 PLP2 PMAIP1 PMEPA1 PNISR PNN PNP PNPLA2 PNPLA8 PNRC1 PNRC2 POLD4 POLE4 POLR1D POLR1E POLR2A POLR2B POLR2C POLR2E POLR2F POLR2J POLR2K POLR2L POLR3GL POMP PPA1 PPCS PPDPF PPHLN1 PPIA PPIB PPIG PPIL4 PPM1G PPM1K PPP1CA PPP1CB PPP1CC PPP1R10 PPP1R11 PPP1R12A PPP1R15A PPP1R16B PPP1R2 PPP2CA PPP2R1A PPP2R2A PPP2R5A PPP2R5C PPP3CC PPP4C PPP4R2 PPP4R3A PPP4R3B PPP6C PRDM1 PRDM2 PRDX1 PRDX5 PRDX6 PRELID1 PREX1 PRF1 PRKACB PRKAR1A PRKAR2A PRKCH PRKDC PRMT1 PRMT2 PRMT9 PRNP PRP4K PRPF38B PRPF40A PRPF6 PRPF8 PRPS1 PRR13 PRRC2C PRXL2C PSAP PSIP1 PSMA1 PSMA2 PSMA3 PSMA4 PSMA5 PSMA6 PSMA7 PSMB1 PSMB10 PSMB2 PSMB3 PSMB6 PSMB8 PSMB9 PSMC4 PSMC5 PSMC6 PSMD13 PSMD2 PSMD6 PSMD7 PSMD8 PSMD9 PSME1 PSME2 PSTPIP1 PTBP1 PTBP3 PTGER2 PTGER4 PTGES3 PTMA PTP4A2 PTPN1 PTPN2 PTPN22 PTPN4 PTPN7 PTPRC PTPRCAP PTTG1 PUF60 PURA PYURF R3HDM4 RAB10 RAB11A RAB11B RAB11FIP1 RAB14 RAB18 RAB1A RAB1B RAB21 RAB27A RAB2A RAB5A RAB5C RAB5IF RAB7A RAB8A RAB8B RABAC1 RABGAP1L RABGGTB RAC1 RAC2 RACK1 RAD21 RAD23A RAD23B RALGAPA1 RALGDS RALY RAN RANBP1 RANBP2 RAP1A RAP1B RARA RASA2 RASAL3 RASGEF1B RASSF1 RASSF5 RBBP4 RBBP6 RBBP7 RBIS RBL2 RBM17 RBM22 RBM23 RBM25 RBM3 RBM38 RBM39 RBM4 RBM8A RBMS1 RBMX RBX1 RCAN3 RCOR1 REEP5 REL RELA RELB RER1 RESF1 REST REX1BD RFTN1 RGCC RGS1 RGS10 RGS2 RHBDD2 RHEB RHOA RHOB RHOC RHOF RHOG RHOH RING1 RIOK3 RLF RNASEK RNASET2 RNF10 RNF11 RNF114 RNF115 RNF125 RNF138 RNF139 RNF149 RNF166 RNF167 RNF168 RNF181 RNF19A RNF213 RNF4 RNF5 RNF7 RNH1 RNMT RNPS1 ROCK1 ROMO1 RORA RPL10 RPL10A RPL11 RPL12 RPL13 RPL13A RPL14 RPL15 RPL17 RPL18 RPL18A RPL19 RPL21 RPL22 RPL22L1 RPL23 RPL23A RPL24 RPL26 RPL27 RPL27A RPL28 RPL29 RPL3 RPL30 RPL31 RPL32 RPL34 RPL35 RPL35A RPL36 RPL36A RPL36AL RPL37 RPL37A RPL38 RPL39 RPL4 RPL41 RPL5 RPL6 RPL7 RPL7A RPL7L1 RPL8 RPL9 RPLP0 RPLP1 RPLP2 RPN1 RPN2 RPP21 RPS10 RPS11 RPS12 RPS13 RPS14 RPS15 RPS15A RPS16 RPS17 RPS18 RPS19 RPS19BP1 RPS2 RPS20 RPS21 RPS23 RPS24 RPS25 RPS26 RPS27 RPS27A RPS27L RPS28 RPS29 RPS3 RPS3A RPS4X RPS4Y1 RPS5 RPS6 RPS6KA3 RPS7 RPS8 RPS9 RPSA RSBN1 RSBN1L RSF1 RSL1D1 RSL24D1 RSRC2 RSRP1 RTF1 RTN3 RTN4 RTRAF RUNX3 RWDD1 S100A10 S100A11 S100A4 S100A6 SACM1L SAFB SAFB2 SAMSN1 SAP18 SAP30BP SAR1A SARAF SAT1 SATB1 SBDS SC5D SCAF11 SCAMP2 SCAND1 SCML4 SCP2 SDCBP SDF4 SDHA SDHAF2 SDHC SDHD SEC11A SEC11C SEC14L1 SEC61B SEC61G SEC62 SECISBP2L SELENOF SELENOH SELENOK SELENOM SELENOS SELENOT SELENOW SELPLG SEM1 SEMA4D SENP6 SEPTIN1 SEPTIN2 SEPTIN6 SEPTIN7 SEPTIN9 SERBP1 SERF2 SERINC1 SERINC3 SERP1 SERPINB1 SERPINB9 SERTAD1 SET SETD2 SF1 SF3A1 SF3A2 SF3B1 SF3B2 SF3B4 SF3B5 SF3B6 SFPQ SH2D2A SH3BGRL SH3BGRL3 SH3GLB1 SH3KBP1 SHFL SHISA5 SHOC2 SIAH2 SIGIRR SIK3 SIRAL2 SIVA1 SKAP1 SKIL SKP1 SLA SLA2 SLBP SLC10A3 SLC1A5 SLC20A1 SLC25A3 SLC25A32 SLC25A4 SLC25A5 SLC25A6 SLC2A3 SLC38A1 SLC38A2 SLC3A2 SLC71A1 SLC75A1 SLC7A5 SLIRP SLTM SMAD7 SMAP1 SMAP2 SMARCA2 SMARCA5 SMC5 SMCHD1 SMDT1 SMIM26 SMNDC1 SMU1 SMURF2 SNRNP200 SNRNP70 SNRPA1 SNRPB SNRPB2 SNRPD1 SNRPD2 SNRPD3 SNRPE SNRPF SNRPG SNRPN SNU13 SNW1 SNX2 SNX3 SNX6 SNX9 SOCS1 SOCS3 SOD1 SOD2 SON SP100 SP140 SP3 SPCS1 SPCS2 SPCS3 SPN SPOCK2 SPRY1 SPSB3 SPTAN1 SPTY2D1 SQSTM1 SRGN SRI SRP14 SRP19 SRP54 SRP72 SRP9 SRPRA SRRM1 SRRM2 SRRT SRSF10 SRSF11 SRSF2 SRSF3 SRSF4 SRSF5 SRSF7 SRSF9 SS18L2 SSB SSBP1 SSBP4 SSNA1 SSR1 SSR2 SSR3 SSR4 SSU72 ST13 ST3GAL1 STAG2 STAT3 STAT4 STAU1 STIM2 STIP1 STK10 STK17A STK17B STK24 STK4 STMN1 STOM STRAP STT3B STUB1 STXBP2 SUB1 SUGT1 SUMO1 SUMO2 SUN2 SUPT4H1 SUPT5H SURF4 SVIP SYAP1 SYF2 SYNCRIP SYNE2 SYNGR2 SYNRG SYTL2 SYTL3 TACC1 TAF10 TAF15 TAF1D TAF7 TAGAP TAGLN2 TALDO1 TANK TAP1 TAP2 TAPBP TARS3 TAX1BP1 TBC1D10C TBCA TBCB TBCC TBX21 TC2N TCEA1 TCF25 TCIRG1 TCP1 TECR TENT5C TERF2IP TES TGFB1 TGFBR2 TGOLN2 THBS1 THEMIS THRAP3 THUMPD1 TIAL1 TIGIT TIPARP TKT TLE4 TLE5 TLN1 TM9SF2 TM9SF3 TMA7 TMBIM1 TMBIM4 TMBIM6 TMC6 TMCO1 TMED10 TMED2 TMED4 TMED5 TMED9 TMEM123 TMEM14B TMEM14C TMEM179B TMEM219 TMEM230 TMEM248 TMEM256 TMEM258 TMEM259 TMEM50A TMEM50B TMEM59 TMEM71 TMF1 TMOD3 TMSB10 TMSB4X TMX4 TNFAIP3 TNFRSF14 TNFRSF1B TNKS2 TNRC6B TOB1 TOMM20 TOMM22 TOMM5 TOMM6 TOMM7 TOP1 TOX4 TPI1 TPM3 TPM4 TPR TPT1 TRA2A TRA2B TRABD TRAF3IP3 TRAM1 TRAPPC1 TRIM22 TRIM28 TRIR TRMT112 TSC22D2 TSC22D3 TSEN54 TSPO TSPYL1 TSPYL2 TSTD1 TTC19 TTC3 TTC39C TUBA1A TUBA1B TUBA1C TUBA4A TUBB TUBB2A TUBB4B TUFM TUT4 TXN TXNDC17 TXNIP TXNL1 TXNL4A U2AF2 U2SURP UAP1 UBA2 UBA52 UBAC2 UBALD2 UBB UBC UBE2A UBE2B UBE2D1 UBE2D2 UBE2D3 UBE2H UBE2I UBE2J1 UBE2L3 UBE2M UBE2N UBE2S UBE2V1 UBE3A UBL3 UBL5 UBXN1 UBXN4 UCP2 UFC1 UFM1 UGP2 UHMK1 UPP1 UQCR10 UQCR11 UQCRB UQCRC2 UQCRFS1 UQCRH UQCRQ URI1 USP11 USP14 USP15 USP16 USP34 USP36 USP47 USP8 UTRN UXT VAMP2 VAMP8 VAPA VASP VCP VDAC1 VDAC2 VDAC3 VIM VKORC1 VPS13C VPS28 VPS29 VPS37B VPS4B VSIR WAC WAS WBP11 WBP2 WDR1 WDR33 WDR74 WDR83OS WIPF1 WNK1 WSB1 WTAP XBP1 XCL1 XCL2 XRCC5 XRCC6 XRN1 XRN2 YBX1 YBX3 YIPF5 YME1L1 YPEL3 YPEL5 YTHDC1 YTHDF2 YWHAB YWHAE YWHAH YWHAQ YWHAZ YY1 ZAP70 ZBTB1 ZBTB7A ZC3H12A ZC3H15 ZC3HAV1 ZEB2 ZFAND5 ZFAND6 ZFP36 ZFP36L1 ZFP36L2 ZNF207 ZNF24 ZNF331 ZNF644 ZNF683 ZNF706 ZNF800 ZRANB2 ZYX
Column: 41467_2022_33780_MOESM3_ESM.xlsx-Table_S43-Table_S43

Paper: PMC9562361 (part 3 of 9)
